Paper: PMC6375149
Source: Rummagene, which extracts columns of genes from supplementary tables. Genes are given as human symbols even where the study used another organism, and not in the table's order.

Column: 13023_2018_Article_981.nxml--Defective_gene
Caption: Clinical and genetics findings are summarized in Table **1**  Clinical characteristics and description of the genetic findings in the cohortCLCNKB?CFTRSLC26A3SLC26A4HSD11B2
Genes (5): CFTR, CLCNKB, HSD11B2, SLC26A3, SLC26A4
